Paper: PMC12066777
Gene lists read by software from the paper's tables and supplementary files (Rummagene). Names were converted to human gene symbols, whatever the organism studied; row order is not kept.

Column: fmed-12-1567159.nxml-Table_1-Gene_target
Genes (12): C5 CEP290 CNGA3 CNGB3 GUCY2D MT-ND4 PDE6A PDE6B RPE65 RPGR RS1 VEGFA
